Source: Rummagene, which extracts columns of genes from supplementary tables. Genes are given as human symbols even where the study used another organism, and not in the table's order.

Genes (39): ANO1, BPIFA1, CCNA1, CDH18, CDKN2A, CLIC4, CTNND2, CXCL1, E2F1, EGFR, EP300, EPCAM, FADD, FAM135B, FAT1, FBXW7, FLRT3, GJB6, HDAC9, HSP90AA1, KCNJ15, KDM1A, KDR, MCM2, MT-CO2, NSD1, PFN2, PHYHD1, PITX2, PPFIA1, RB1, SDF4, SENP5, SIM2, SOAT1, SYCP2, THSD4, TP53, VIM
Column: fonc-11-676948.nxml--OMIC_PROFILING

Paper: PMC8418074
